Paper: PMC3714264
Gene lists read by software from the paper's tables and supplementary files (Rummagene). Names were converted to human gene symbols, whatever the organism studied; row order is not kept.

Column: pone.0068981.s002.docx-0-Gene
Caption: for Pokemon, cell cycle related and apoptosis-related genes (synthesized by BGI) are listed in **Table S1**  Quantitative PCR Primer Sequences.(DOCX)  Click here for additional data file
Genes (20): CDC25A CDC25C HSPA1A ATM XIAP CHEK1 GAPDH CASP3 TCEAL1 CDKN1A BRCA2 CDKN3 BRCA1 FADD CCNA2 MAD2L1 CDKN2B CDKN2A CYCS CDK1
